Paper: PMC3793888
Source: Rummagene, which extracts columns of genes from supplementary tables. Genes are given as human symbols even where the study used another organism, and not in the table's order.

Column: v1.xml-Table_1-Unnamed_0
Genes (14): TOX3, LSP1, ZNF365, RAD51B, SLC4A7, COX11, COL1A1, GMEB2, TERT, NOTCH2, ZMIZ1, FGFR2, MAP3K1, CASP8
